Gene lists read by software from the paper's tables and supplementary files (Rummagene). Names were converted to human gene symbols, whatever the organism studied; row order is not kept.

Genes (8): CDK4, EGFR, IDH1, MDM2, MGMT, PDGFRA, PTEN, TP53
Column: v1.xml-Table_1-Genes

Paper: PMC4287208
